Gene lists read by software from the paper's tables and supplementary files (Rummagene). Names were converted to human gene symbols, whatever the organism studied; row order is not kept.

Genes (51): A4GALT, ACADL, ACHE, ACTB, ACTG1, ACTL6B, ADARB1, ANAPC2, ATP1A2, BRCA1, BRD2, CDC45, CIT, DDX5, DHX29, E2F3, EEF1A1, EEF1A2, EGR1, ETV4, GABBR1, GNG3, H1-2, H1-3, H1-4, HFE, ITPA, JARID2, KIF1B, LIMS2, MAP4K4, MCM3AP, MCM7, MOSPD3, MTA2, NXF1, PHACTR4, PILRB, PLEC, PPP1R8, RAD51C, SLC17A7, SLC3A2, SRRT, STAM2, TAF6, TCF7L2, TFCP2L1, TFEB, TTF2, VGF
Column: NIHMS413007-supplement-05.xls-Sheet2-Table_S5_Genes_in_rich-club_or_immidiate_partners_which_show_partial_or_complete_lethality_in_mouse_mutants
Caption: a “lethal,” “death,” or “mortality” phenotype in mouse (red-colored nodes in Figure 6D and **Table S5**)

Genes (171): ABL1, ABL2, ACSL3, AKT1, AKT2, ARID1A, ARNT, ASPSCR1, ATF1, ATIC, BCL10, BCL3, BCL7A, BCR, BRD3, BTG1, CANT1, CBFA2T3, CBLB, CCNB1IP1, CCND1, CCND3, CDK6, CDKN2C, CEBPA, CEP43, CHCHD7, CIC, CLTC, CLTCL1, COX6C, CREB1, CREB3L2, CRTC3, CTNNB1, DAXX, DDIT3, DDX5, DDX6, DEK, DNMT3A, EIF4A2, ELF4, ELK4, ELL, EML4, EP300, ERBB2, ETV5, ETV6, EZH2, FBXW7, FNBP1, FOXP1, FSTL3, FUS, GATA2, GMPS, GNAQ, GOPC, H4C9, HERPUD1, HMGA1, HNRNPA2B1, HOOK3, HOXC11, HOXC13, HSP90AA1, IDH1, IDH2, IL6ST, JAK1, JAK2, JUN, KAT6B, KDM5C, KDM6A, KIAA1549, KMT2A, KMT2C, KRAS, LASP1, LCK, LIFR, LPP, LYL1, MAFB, MAP2K4, MDM2, MDM4, MECOM, MET, MLLT10, MLLT3, MLLT6, MSI2, MTCP1, MUC1, MYB, MYC, MYCL, MYCN, MYD88, NACA, NCOA2, NCOA4, NFE2L2, NFIB, NFKB2, NONO, NOTCH1, NOTCH2, NPM1, NR4A3, NRAS, NSD2, NUMA1, NUP214, PAFAH1B2, PBRM1, PBX1, PCM1, PCSK7, PDE4DIP, PDGFB, PER1, PICALM, PIK3CA, PIK3R1, PIM1, PML, PPP2R1A, PRCC, RAF1, RALGDS, RAP1GDS1, RARA, RBM15, RMI2, RPL22, RPN1, RUNX1, SET, SFPQ, SH3GL1, SLC45A3, SMARCA4, SNX29, SOCS1, SRSF3, SS18, SS18L1, SYK, TAF15, TCF3, TET2, TFE3, TFEB, TFG, TFPT, TFRC, THRAP3, TNFAIP3, TOP1, TPM3, TPM4, TPR, TRIM27, TRIM33, ZNF331, ZNF384
Column: NIHMS413007-supplement-02.xls-Sheet1-somaticMutGene
Caption: a giant network component of 36,748 nodes sharing 55,039 links among them (Figure S1E; **Tables S2**)

Genes (55): APC, ATM, BLM, BMPR1A, BRAF, BRCA1, BRCA2, BRIP1, CDH1, CDK4, CHEK2, COL1A1, CREBBP, DDB2, DICER1, ERCC2, ERCC3, ERCC4, ERCC5, EXT1, FANCA, FANCC, FANCD2, FANCF, FANCG, FGFR3, GATA3, GNAS, HRAS, MEN1, MSH6, MUTYH, MYH9, NF1, NF2, NSD1, PMS1, PMS2, PPARG, PRKAR1A, PTEN, PTPN11, RECQL4, RET, SDHC, SMARCB1, SOX2, STK11, SUFU, TP53, TSC1, TSC2, VHL, XPA, XPC
Column: NIHMS413007-supplement-02.xls-Sheet1-germlineMutGene
Caption: a giant network component of 36,748 nodes sharing 55,039 links among them (Figure S1E; **Tables S2**)

Genes (505): AAAS, ABCA1, ABCA12, ABCD1, ABL1, ACADVL, ACOX1, ACTG1, ACTN4, ACVR1, ADAMTS13, ADAR, ADRB1, ADSL, AGA, AGPAT2, ALG2, ALG9, ALMS1, AP3B1, APC, APP, APPL2, APTX, AQP2, ARSA, ARVCF, ASAH1, ASS1, ATIC, ATM, ATN1, ATP2A1, ATP2A2, ATPAF2, ATR, ATXN1, ATXN10, ATXN2, ATXN7, AUH, AVPR2, AXIN1, AXIN2, B2M, B4GALT1, BAAT, BBS4, BCAP31, BCKDHB, BCR, BCS1L, BEST1, BLM, BLOC1S3, BMPR1A, BPGM, BRAF, BRCA1, BRCA2, BRIP1, BSCL2, BTK, C2, CA2, CA4, CAPN10, CASQ2, CAV3, CBS, CCDC6, CCT5, CD2AP, CDAN1, CDH1, CDK4, CDKN1C, CDKN2A, CHEK2, CHRNB2, CLCN7, CLDN1, CLN3, CNGA1, COG7, COL18A1, COL1A1, COL4A5, COL5A1, COL6A2, COX10, CPT1A, CRBN, CREBBP, CRELD1, CSNK1D, CST3, CSTB, CTH, CTNNB1, CUL7, CXCR4, CYB5R3, CYP4V2, D2HGDH, DCLRE1C, DCTN1, DDB2, DGUOK, DIAPH1, DISC1, DKC1, DLD, DLX3, DMPK, DNAI1, DNM2, DNMT3B, DPAGT1, DPM1, DSP, EBP, ECM1, EFEMP2, EFHC1, EGR2, EIF2AK3, EIF2B1, EIF2B2, EIF2B3, EIF2B4, EIF2B5, EIF4H, ELAC2, ELP1, EMD, ENPP1, EPB41, EPHX1, EPM2A, EPOR, ERC1, ERCC2, ERCC3, ERCC4, ERCC5, ETFA, ETFB, EXT1, F8, FAH, FANCA, FANCC, FANCD2, FANCF, FANCM, FAS, FBXO11, FBXW4, FGFR3, FLCN, FLII, FLNA, FOXC1, FOXO1, FTL, FTSJ1, FZD4, GAA, GALE, GALNS, GAN, GATA3, GBA1, GBE1, GCDH, GCH1, GCK, GCLC, GCSH, GDF5, GDI1, GGCX, GJA3, GJB3, GLA, GLB1, GLMN, GNAS, GNPTG, GNS, GRHL2, GRN, GSN, GSS, GTF2I, GTF2IRD1, GUSB, HADHA, HEXA, HEXB, HFE, HK1, HLA-C, HLCS, HMBS, HPD, HPS5, HPS6, HR, HRAS, HSD17B10, HSD3B7, HSPA5, HSPB1, HSPB8, HSPD1, HSPG2, HTRA2, IDUA, IFNGR1, IFNGR2, IKBKG, IL6, IMMP2L, IMPDH1, INSR, INVS, IRAK4, IRF1, IRS1, ITGA6, ITGB2, ITGB4, ITM2B, IVD, JAG1, JAK2, JUP, KALRN, KCNQ4, KHK, KIAA0319, KLF11, KMT2A, KNG1, KRAS, KRIT1, KRT8, KRT81, L1CAM, LAMC2, LAMP2, LARGE1, LDB3, LDLR, LDLRAP1, LIFR, LIMK1, LIPA, LITAF, LMAN1, LMNA, LMNB2, LRP5, LYL1, MATN3, MCCC1, MCFD2, MECP2, MEF2A, MEN1, MET, MFN2, MIF, MKKS, MKS1, MLXIPL, MLYCD, MMAA, MPI, MSX2, MTHFR, MTM1, MTMR2, MTR, MTRR, MTTP, MUTYH, MVK, MXI1, MYCN, MYH9, MYO1A, MYO5A, MYO6, NBN, NCOA4, NDRG1, NDUFS1, NDUFS2, NDUFS7, NDUFS8, NDUFV1, NECTIN1, NEU1, NF1, NF2, NIPBL, NOTCH3, NPAS2, NPC2, NR4A3, NRAS, NSD1, NSDHL, OAT, OFD1, OGG1, OPA1, OPHN1, PABPN1, PAFAH1B1, PC, PCBD1, PCCB, PCM1, PDCD1, PDGFB, PER2, PEX1, PEX12, PEX13, PEX16, PEX2, PEX26, PEX3, PEX5, PEX6, PEX7, PGAM2, PHGDH, PHKB, PIK3CA, PIKFYVE, PKD1, PKP1, PLEC, PLEKHG4, PLOD1, PMM2, PMS2, POLG, POLH, POMT1, POMT2, POR, PPARG, PPOX, PQBP1, PRKAG2, PRKAR1A, PRKCG, PRKCSH, PRNP, PRPF3, PRPF31, PRPF8, PRSS12, PRX, PSAP, PSEN1, PTCH1, PTEN, PTPN11, PUS1, PYGL, QDPR, RAB3GAP1, RAB7A, RAD51, RAI1, RASA1, RASSF8, RDH5, RECQL4, RET, RFX5, RFXANK, RGS9, RNF139, ROM1, ROR2, RPGRIP1, RPL10, RPS19, RPS6KA3, RUNX1, RUNX2, SAR1B, SAT1, SCN1B, SCNN1A, SCO1, SCO2, SDHC, SEC23A, SEC63, SERPINE1, SERPINF2, SERPINI1, SH3BP2, SHH, SIL1, SIX1, SLC22A4, SLC22A5, SLC25A19, SLC2A1, SLC2A4, SLC5A1, SLC6A8, SNAI2, SNX3, SOCS3, SOD1, SOS1, SOX18, SOX2, SOX9, SPAST, SPG21, SPG7, SPTBN2, SPTLC1, SQSTM1, STAT1, STAT5B, STK11, STX11, SUFU, SURF1, TACSTD2, TALDO1, TBCE, TBL2, TBP, TBX19, TBX4, TDP1, TEAD1, TFG, TFR2, TGFB1, TGFB2, TGIF1, TGM1, THRB, TIMM8A, TJP2, TKT, TLR5, TMEM91, TMPRSS3, TNFRSF11B, TNFRSF1A, TNNT1, TNNT2, TOR1A, TP53, TP63, TPM1, TPM2, TPM3, TPP1, TPR, TRIM27, TRIM33, TRIM37, TRMU, TRPS1, TSC1, TSC2, TSPYL1, TTC8, UBR1, UMPS, UNC13D, UROD, UROS, USF1, UTP4, VAPB, VCP, VDR, VHL, VPS13A, VPS33B, WASHC5, WFS1, WNK1, WWOX, XPA, XPC, YARS1
Column: NIHMS413007-supplement-02.xls-Sheet1-diseaseGene
Caption: a giant network component of 36,748 nodes sharing 55,039 links among them (Figure S1E; **Tables S2**)

Paper: PMC4181841
